Gene lists read by software from the paper's tables and supplementary files (Rummagene). Names were converted to human gene symbols, whatever the organism studied; row order is not kept.

Genes (13): BCL10 BCL2 BCL3 BCL6 CCND1 IGH IGK IGL MALT1 MYC PAX5 TCL1A TRB
Column: 12308_2008_Article_17.nxml--Probe
Caption: Cytology FISH Accessory Kit (code no. K5499), Dako Hybridiser system (code no. S2451), Whirlpool JT**3**  Probes assigned to the nine laboratories in such way that every probe is tested in duplicateDECCND1BCL2BCL3BCL6BCL10MYCPAX5MALT1ALK1TCL1IGHIGKIGLTCRADTCRBTCRG

Paper: PMC2713488
